Gene lists read by software from the paper's tables and supplementary files (Rummagene). Names were converted to human gene symbols, whatever the organism studied; row order is not kept.

Genes (199): NCBP2, PRORP, PTPN9, SSB, PSMC2, NAA15, ZNF146, TRIP12, ARPC2, RACGAP1, DR1, SGO2, CLSPN, CUL2, SLC30A6, PARPBP, SUPT16H, METTL9, NIPA2, ACTR2, SAR1A, PPP3R1, G3BP1, PLEKHB2, ACBD3, UBE2V2, LIN9, RBBP5, CDC27, NRAS, MTPN, TXNDC9, SDHC, SDHD, VTA1, SMC4, DCLRE1B, GLO1, RAB8A, MRPL35, CCT5, KIF11, TBL1XR1, ANP32E, COPA, ARMC1, CKAP5, ARF6, PSMD14, RAB7A, SNRPB2, NIP7, PRIM2, ECD, MOB4, VPS35, TPM3, NUSAP1, TIMM17A, ASPM, HNRNPC, E2F3, PSMD7, HNRNPF, ZWILCH, KIF20B, TSN, SPRTN, TOP1, COMMD2, ACTR3, DHX9, SHCBP1, PGM2, RPE, NUF2, INCENP, DEK, CHCHD3, SMARCE1, ZNF267, DNAJB6, KHDRBS1, UHMK1, DTL, AHCTF1, MRPL19, PNO1, FIRRM, ATG5, SELENOF, DESI2, MOB1A, CBX3, XRCC5, BMS1, ARPC5, IWS1, TUBA1B, MCM6, CAPZA1, LLPH, UBE2K, YY1, PRRC2C, DDX18, KIF14, ZDHHC5, SH3KBP1, ADAR, SYNCRIP, ASB7, TIPRL, TSNAX, HNRNPU, SRSF3, ERI1, NUP155, AIDA, MAP2K1, BUB1, MASTL, KPNA4, MTCH2, C14orf119, ILF2, ABRAXAS2, PPP2R5E, OGFOD1, BRIX1, IQGAP1, TGS1, SP3, CCDC43, DUSP11, RNASEH1, CDC73, USP10, DNAJC21, HNRNPK, MGME1, SNX5, CSTF2, ISG20L2, CAPRIN1, SPDL1, RPAP3, C3orf38, SRP9, CWC22, SNX6, RIMOC1, NIF3L1, ELAVL1, CNIH1, PPP1R8, MPZL1, DBF4, CIP2A, BLZF1, USP14, DLAT, RAD1, SMC2, POLE3, SET, NRBF2, PAFAH1B2, POLR2D, GNAI3, MCMBP, SFT2D2, YME1L1, SLC71A2, MRPL30, DARS2, MED1, PSME3, MRPL3, LMNB1, NAA50, VAMP7, CNOT9, STX6, RALB, TANK, FBXO28, HMGB1, HNRNPR, YWHAB, IARS2, SRFBP1, TDP1, UBE2N, MTMR2, PDCD10, UBE2A, POLR1F, RABIF
Column: 12885_2022_10450_MOESM4_ESM.xlsx-GEPIA_CENPL_correlation_top200-Supplement_table_3a_Top_200_genes_that_were_significantly_co-expressed_with_CENPL_in_PAAD_GEPIA
Caption: Previous studies have shown that miR-**3**  Additional file 4

Paper: PMC9793567
